Paper: PMC3961382
Gene lists read by software from the paper's tables and supplementary files (Rummagene). Names were converted to human gene symbols, whatever the organism studied; row order is not kept.

Column: pone.0092549.s003.docx-0-Gene
Caption: the 10 top-ranked SNPs, the lasso method used 9 for our risk prediction model (**Table S1**)  Top-ranked 10 SNPs defined in ABF. (DOCX)  Click here for additional data file
Genes (6): DGKB, KCNQ1, TCF7L2, CDKAL1, RBFOX1, PAK5
